Gene lists read by software from the paper's tables and supplementary files (Rummagene). Names were converted to human gene symbols, whatever the organism studied; row order is not kept.

Genes (5): MRPS15 NHP2 RPS24 GAPDH RPS3A
Column: main.nxml-Table_4-Gene

Paper: PMC10944252
